Paper: PMC3691906
Source: Rummagene, which extracts columns of genes from supplementary tables. Genes are given as human symbols even where the study used another organism, and not in the table's order.

Column: 981717.f1.pdf-0-UBE2V
Caption: Supplementary Table 1. The list of peptide candidates employed for personalized peptide vaccination.Supplementary Table 2. Humoral and cellular immune responses to the vaccine antigens before and after vaccination in each patient of the PPV plus JTT group. The humoral immune responses specific to the vaccine peptides were determined by peptide-specific IgG titers in plasma before and after the first cycle of vaccination using a bead-based multiplex assay. T cell responses specific to the vaccine peptides were evaluated by IFN-γ ELISPOT assay with PBMCs before and after the first cycle of vaccination.Supplementary Table 3. Humoral and cellular immune responses to the vaccine antigens before and after vaccination in each patient of the PPV alone group. The humoral immune responses specific to the vaccine peptides were determined by peptide-specific IgG titers in plasma before and after the first cycle of vaccination using a bead-based multiplex assay. T cell responses specific to the vaccine peptides were evaluated by IFN-γ ELISPOT assay with PBMCs before and after the first cycle of vaccination  Click here for additional data file
Genes (8): ABCC3, DSE, EZH2, FOLH1, HNRNPL, NELFA, SART3, UBE2V1
